Source: Rummagene, which extracts columns of genes from supplementary tables. Genes are given as human symbols even where the study used another organism, and not in the table's order.

Genes (13): EGR1, GAPDH, YTHDF2, CCND1, VIRMA, HOXA1, ATF5, KLF4, BIK, PCNA, SACK1A, ADAM19, BTG2
Column: CAC2-42-609-s001.docx-0-Gene
Caption: The nucleotide sequences of si‐KIAA1429/si‐YTHDF2/si‐BTG2 are shown in Supplementary Table **S1**  Supporting information  Click here for additional data file

Paper: PMC9257983
